Paper: PMC8154919
Gene lists read by software from the paper's tables and supplementary files (Rummagene). Names were converted to human gene symbols, whatever the organism studied; row order is not kept.

Column: 41598_2021_89900_MOESM6_ESM.xlsx-SNP_associated_to_GENE-Gene
Caption: were performed using the climatic variables representing the current climate applying two different approaches: Samβada**2**  Supplementary Information 6
Genes (59): BTLA GRIK5 CHD2 GPR176 NTRK3 HIVEP2 RACGAP1 ARL13B MTR TANC2 NDUFAF2 TCOF1 CLIP2 DYNC1LI2 PIP5K1B ATL2 LURAP1 RNF150 NLN NCAN DCLK1 ITSN2 KCNK5 TPK1 RBMS3 AOPEP GPR107 SFMBT1 DST ABCA4 MAPK9 SRC BTRC ZBTB7C TMEM163 GATAD2A COL11A1 PAK5 PRKD1 DENND1A ANK3 DLG1 EYA1 PWWP3A ATP5F1C VRK3 PKHD1 AGAP1 HDAC9 KLF12 PCM1 EYA3 POC1A KCNJ1 SACM1L RYR3 GPATCH2 ERG ZMYND15

Column: 41598_2021_89900_MOESM9_ESM.xlsx-Anova_results_associated_genes-Associated_Gene; 41598_2021_89900_MOESM10_ESM.xlsx-Foglio1-Associated_Gene
Caption: and 11 that differentiate the groups HOT/NOTHOT (two within a gene region) (Supplementary Table **5**)  Supplementary Information 9
Genes (9): CHD2 KLF12 PAK5 RACGAP1 NCAN ARL13B EYA1 GPR107 GRIK5
